Source: Rummagene, which extracts columns of genes from supplementary tables. Genes are given as human symbols even where the study used another organism, and not in the table's order.

Genes (7): GAPDH, TRAF6, NOX1, FTH1, GPX4, MYC, NCOA4
Column: 40360_2024_Article_787.nxml-Table_1-Gene

Paper: PMC11380410
